Paper: PMC12630553
Gene lists read by software from the paper's tables and supplementary files (Rummagene). Names were converted to human gene symbols, whatever the organism studied; row order is not kept.

Column: HSR2-8-e71455-s001.xlsx-Sheet1-protein
Genes (128): ABR, ABRAXAS2, ACOX3, ADAMTSL1, ADAMTSL5, AFG2A, AFP, AKAP17A, ALYREF, AP2A1, ATG7, BLMH, BRD4, BRIX1, C10orf71, C3, CALD1, CAMP, CARM1, CAST, CAVIN4, CCAR2, CCDC88A, CCP110, CDK1, COASY, COL15A1, CPT2, CSE1L, CSNK1G2, CYFIP1, CYP20A1, DCUN1D2, DDAH2, DDX46, DHX29, DMTN, DNAJB1, DYNLT1, ECM2, EDC4, EIF5B, EML1, ESD, EXOC3L1, F10, FABP4, FBXW9, FDPS, FNBP1L, FRAS1, FTH1, GEMIN5, GIPC1, GPC1, H2AC4, H2BC12, H3C10, H4C6, HS2ST1, IGF2R, IGFBP7, ITGAV, KIF1C, KIF22, LAMA3, LMOD1, LOXL1, MACROH2A1, MCC, MCM3, MCM6, MCM7, MFAP5, MICAL1, MMAA, MRPL10, MRPS15, MTA2, MYH1, NAV1, NDUFS4, NEXN, NFATC2IP, NPM3, NSUN2, NUMB, OGDH, PARD3, PARP1, PBRM1, PDCL, PEX1, PODN, POLR2D, PPFIBP1, PSMC3, PTPRE, RCCD1, RECQL, RGL2, RRS1, SERPINA7, SERPINC1, SLC25A4, SLC25A5, SLC2A4, SMAP2, SPTAN1, SYNGR1, TARS3, TCEA1, TCERG1, TEX2, TF, THBS3, THBS4, TIAM2, TP53, TSLIG3B, UBA52, UBB, UCHL1, VCAN, VPS13C, WDR91, ZBED8, ZNF143
